Paper: PMC6761288
Source: Rummagene, which extracts columns of genes from supplementary tables. Genes are given as human symbols even where the study used another organism, and not in the table's order.

Column: 41598_2019_Article_50217.nxml--gPC1_cPC2
Caption: identified as differentially-associated with cPCs in the context of RSV severity included gPC1, gPC8, gPC**3**  Top 20 genes with positive loadings in the gPCs (with associated cPCs in parentheses) identified as associated with significant edges in the sample-specific network analysisGenesMT-CO2B2MMT-CO3UCP2RPL10RPL30CD52MT-ND1RPLP1RPS4Y1EIF1MALAT1H3F3BRPLP0RPL36RPL23AGAPDHMT-ND4RPL18AACTB
Genes (20): ACTB, ARHGDIB, CCR7, HSPA8, MT-ATP6, MT-ATP8, MT-CO1, MT-CO2, MT-CO3, MT-CYB, MT-ND1, MT-ND4, MT-ND4L, MT-ND5, NCOR2, RACK1, RPL10, RPL3, SELL, UCP2

Column: 41598_2019_Article_50217.nxml--gPC8_cPC8_and_cPC4
Genes (19): ACTB, CCR7, DDX5, H3-3B, IFI44L, IFIT3, IFITM1, IFITM2, MT-ATP6, MT-ATP8, MT-CO1, MT-CO2, MT-CO3, MT-CYB, MT-ND2, MT-ND4, MT-ND4L, MT-ND5, SELL

Column: 41598_2019_Article_50217.nxml--gPC13_cPC9
Genes (17): ARHGDIB, CCR7, H4C3, IL7R, MT-CO2, MT-CO3, MT-ND4L, NCOR2, PABPC1, RACK1, RPL10, RPL21, RPL3, RPS28, RPS3, RPS4X, UCP2

Column: 41598_2019_Article_50217.nxml--Unnamed_6
Genes (19): B2M, CD52, IL7R, MT-ATP8, MT-ND6, NCOR2, PABPC1, PTMA, RPL10, RPL14, RPL18, RPL19, RPL27A, RPL30, RPS20, RPS28, RPS3, TMSB4X, TXNIP

Column: 41598_2019_Article_50217.nxml--Unnamed_8
Genes (19): ACTB, B2M, CD52, EIF1, GAPDH, H3-3B, MT-CO2, MT-CO3, MT-ND1, MT-ND4, RPL10, RPL18A, RPL23A, RPL30, RPL36, RPLP0, RPLP1, RPS4Y1, UCP2
